Paper: PMC11132725
Gene lists read by software from the paper's tables and supplementary files (Rummagene). Names were converted to human gene symbols, whatever the organism studied; row order is not kept.

Column: 1678-9199-jvatitd-30-e20230093.nxml-Table_3-Groups
Genes (6): BAG6, C6orf47, CLIC1, GPANK1, MSH5, PRB3
